Paper: PMC6262966
Source: Rummagene, which extracts columns of genes from supplementary tables. Genes are given as human symbols even where the study used another organism, and not in the table's order.

Column: 12979_2018_Article_136.nxml--Parameter
Genes (6): HSPA1A, IL2, IRF6, SIRT1, SOD2, TNF

Column: 12979_2018_Article_136.nxml--CD56dim; 12979_2018_Article_136.nxml--CD56bright
Genes (5): HSPA1A, IL2, IRF6, SIRT1, TNF
